Paper: PMC6977534
Gene lists read by software from the paper's tables and supplementary files (Rummagene). Names were converted to human gene symbols, whatever the organism studied; row order is not kept.

Column: main.nxml--Gene
Genes (11): SLC30A8, SLC41A1, SLC39A7, SLC11A1, SLC41A2, SLC4A7, SLC15A4, SLC22A5, SLC39A10, SLCO2A1, SLC15A2
